Paper: PMC11343749
Source: Rummagene, which extracts columns of genes from supplementary tables. Genes are given as human symbols even where the study used another organism, and not in the table's order.

Column: 41467_2024_51536_MOESM4_ESM.xlsx-Figure_4-Unnamed_1
Genes (91): ANXA2, TNFRSF9, PDCD1, TNF, CCL17, CD40LG, PTGES3, CD70, GTF2H3, PGF, EGF, KLRD1, HGF, CCL7, SLC10A4, CSF1, CD40, CXCL1, IL12RB1, ANGPT2, IL15, CXCL5, FASLG, IL4, GZMB, SLC10A7, TEK, PDCD1LG2, LAG3, IL2, NOS3, CD83, CRTAM, CXCL11, ARG1, FGF2, ADGRG1, CX3CL1, CCL19, CXCL9, TNFRSF12A, ANGPT1, CCL3, CCL23, IFNG, CXCL13, VEGFA, IL33, CXCL12, TNFSF14, CCL8, IL6, TNFSF12, CD4, TNFSF10, IL13, DCN, ICOSLG, GZMH, CCL2, CD5, CD274, TNFRSF4, CD244, IL7, CD27, CENPK, CXCL10, CD28, CA9, TNFRSF21, IL18, CDKN2A, KIR3DL1, LAMP3, HMOX1, CXCL8, NCR1, GZMA, ADA, PTN, MID1, CD8A, IFI27, IL5, CCL20, CCL13, IL10, MMP12, MMP7, CCL4

Column: 41467_2024_51536_MOESM4_ESM.xlsx-Figure_4-Unnamed_15
Genes (82): IL5, CSF1, TNF, IL2, MMP7, ANGPT2, CCL4, IL18, IL15, CD5, PTN, FGF2, EGF, CD40, CX3CL1, LAG3, CXCL5, CXCL13, CXCL10, CRTAM, HMOX1, PDCD1LG2, CXCL11, IL12RB1, ADGRG1, TNFSF10, CCL8, CD274, ANGPT1, IL7, NCR1, CCL17, NOS3, CD27, KLRD1, TNFRSF9, IL13, LAMP3, CD40LG, GZMA, CXCL1, CD4, CCL7, ADA, IL33, CCL13, TNFSF14, TNFRSF12A, IL10, FASLG, DCN, TNFRSF4, CA9, PGF, GZMB, CXCL12, CXCL8, IL6, GZMH, MMP12, TNFRSF21, HGF, VEGFA, CD83, TNFSF12, CCL20, TEK, CD8A, CCL23, PDCD1, CD244, CCL3, CCL19, KIR3DL1, CD70, IFNG, CXCL9, IL4, ICOSLG, CCL2, CD28, ARG1
